Paper: PMC12831270
Gene lists read by software from the paper's tables and supplementary files (Rummagene). Names were converted to human gene symbols, whatever the organism studied; row order is not kept.

Column: 12943_2025_2505_MOESM8_ESM.docx-0-Gene
Genes (359): TRIM55 GSE1 TP53BP2 ARHGEF38 ITGA3 CIB1 DPCD IFITM3 CRYAB PCDHGA8 SPAG4 ARPC5L TTYH1 GDAP1 OAS1 SPTSSA ARFGAP3 EXTL3 SELENOM POLN SIGLEC8 SHFL DMKN CTC1 WDR91 MYB MUC3A RGCC PTPN12 LRIG3 ITGB6 PEX5 PNLDC1 GPM6A ITGA8 BNIP3L GALNT10 PCDHGB2 RDX GSTA1 PCDHB12 SBSPON CNTFR TSKU SLC25A6 MDP1 MBTPS1 APRT SPDEF LPAR3 ADAMTS3 NKAPD1 CLCA2 PDCD4 GLUD2 RIC3 MOG ERC1 AK5 PTMS CD44 GNAO1 CDCA7L KLHL13 CMTM4 NCEH1 PCDHGB6 H2BC3 RNF141 ETS2 ANOS1 DBNDD2 SVIP TBX20 RTP4 VXN FXYD6 PKP2 ZC3H12A SKAP1 NOL3 TNFRSF25 STAT6 ALDH3B2 ENTPD3 MYO10 PTPN18 SMIM22 TENM3 RASA4 PPP2R3A PDE10A PSKH1 IL20RA ARPC4-TTLL3 ACER3 PBX3 L3MBTL4 PCDHGB3 PALLD ATMIN GREM1 AKR1B15 DPF3 TRAM2 DUSP10 ARHGEF10L C19orf47 STAC2 PSIP1 SECTM1 EFCAB6 RASSF6 SCD5 CAMK1D G6PD PCDHB7 CGREF1 NDRG2 GCOM1 RABL2A DUSP4 IFIT2 SF3B5 UEVLD TEX2 PCDHGA12 RASGEF1B OPN3 TM4SF4 STC1 MMP19 GRAMD2B HOXB3 LHFPL2 MMRN1 PYCARD SCARA3 STEAP1 BNIP3 KLHL36 OSBPL7 DNAL4 SLC35G6 RSAD2 GNA12 TSPAN1 APBB3 TMEM134 KCNS3 PARP10 DYNLT2B FCN1 KEL TIMD4 CA12 TANC2 ZNF254 ABCA12 LGALS1 POLR2J3 MAP1LC3B NUCKS1 SORBS2 C3 PCDHGA6 ITGB4 DNAJC11 PRKCQ CDKAL1 SPTY2D1 IQSEC2 LRP2 NEK6 SLC44A4 NFKBIZ H3C6 FES RPL28 IFIT1 TCEA3 SLC19A3 HERC5 SERINC2 THTPA ROPN1B MREG PADI3 TMCO6 HSP90B1 HEPH MAT1A SLC46A1 RASSF9 CCL14 SNAP25 VAMP2 CAMP QSER1 POPDC2 CPD FUT8 PTK7 PCDHGA9 ZNF132 SEC24D RHOC DGKD NINJ1 CDKN1B DUSP6 AFDN C8orf44-SGK3 FOXO3 SIPA1L2 BKGD MAP3K5 GSTA2 ADHFE1 SLC15A1 NPAS2 FADS2 SPATA6 RHBDF1 PHLPP2 RNF217 NPR3 S1PR3 SACK1A CASTOR2 WFS1 CADPS2 PAH KIAA0513 TLE1 HEY2 C9orf152 PERP NDEL1 CCL21 CASP14 PLK2 COQ8A ST3GAL6 RIOK1 RBP7 TMTC2 TUBA4A PAX9 SLFN13 YIPF1 AP2S1 VOPP1 BCO2 TENM1 IFI44 H3C1 LEPR HID1 GULP1 RAMP3 TMCC2 USH1C ZNF430 PTPRN ALKBH3 ADAMTSL4 KALRN MYZAP LPAR1 CAPN8 PNPLA4 DDX10 ESM1 RCSD1 THEMIS2 IFNGR2 DUSP5 TMEM45A P4HA1 WASHC2A ZNF426 DERL3 IKBKB SEMA6A BCAR1 SLC25A27 IFNGR1 ITGA9 MX1 ABTB3 MAGI1 SYP KANK4 TMT1A DOC2A PDGFC WDR18 SPDYE6 VDAC3 EGLN3 OR13D1 ZMYND8 SEPTIN4 PLSCR1 PPIAL4F CKLF NOMO1 BBIP1 OTUD6B UFD1 SLC6A16 ERN1 RNF11 FUT2 ALKBH7 NUDT16L1 BSCL2 GPR107 H4C6 FAU KIT OGDHL PLA2G2A PRLR FANK1 BLVRB CHPF SRGAP1 NAALADL2 LIMK1 MIF ELOB LAMTOR1 SIDT1 PRG4 EVA1B CWF19L2 RASGEF1A ATOX1 PGAM1 PLP1 PROX1 KCNK1 LAMC2 ARSJ SSR4 PLXNA2 TIAM2 ZG16B TOMM22 MMP23B PCDHGB4 FAIM2 S100A8 ACAT1 ANP32E PCDHGA7 GPR143
